Source: Rummagene, which extracts columns of genes from supplementary tables. Genes are given as human symbols even where the study used another organism, and not in the table's order.

Genes (148): DES, PLXNB3, MYH11, AKR1B10, SYNPO2, HCAR2, SYP, TMIGD1, HOXC4, KCNJ15, JCHAIN, CLCA4, LYNX1, OGN, SGCA, L1CAM, ELOVL3, CYP1B1, KRT16, COL24A1, MMP13, SERPINB2, CD109, GPIHBP1, PRIMA1, DDR2, ISM1, CCN5, MCEMP1, ADAM12, RGS4, SFRP2, KRT7, CALB2, TACR2, S100A8, HCAR3, DLX5, PKP1, H4C3, ZBTB20, SRRM3, OMG, KRT81, KCNMB1, KRT6A, HOXC10, H2BC18, MDGA1, VWA5B2, CADM3, UGT2B17, KLK5, SERPINE1, THBS4, SLC26A9, RAMP1, THSD7A, AMPH, PDZRN4, KRT17, RNF150, GAST, ATP6V1B1, MAPK8IP2, CARTPT, ARHGEF4, UPK1A, FCN1, FABP4, KRT13, CHRDL1, WNT7B, GLI3, SCG2, HMX3, IDO1, TNNI2, MASP1, H2BC14, RUNDC3A, CILP, HABP2, FOXC1, HBA1, FCAR, KRT6B, CDH2, INSL5, ANK2, PRELP, LMOD1, SPHK1, CALB1, COLGALT2, CLDN8, THBS2, ACTC1, SNCA, FGF7, TRPS1, C11orf21, PHYHIP, HSPB6, GNG8, ZG16, CRABP1, NTSR1, FCGR2A, ACTG2, KRT5, HOXC9, ACP7, TENM3, SPEG, FN1, COL11A1, JPH2, PEG10, H3C4, GFPT2, TMEM151A, CDK5R2, EGF, FLNA, ADAMTS16, ALOX15B, MEIS2, ATP1A3, CPS1, INSYN2A, PCP4L1, NPR3, PRKCG, PLIN4, EPHB6, CDKN2A, HSPB7, CLDN6, UNC5A, HAND2, H4C8, ATP1A2, ALPP, LDB3, H4C1, PLN, H4C5
Column: mmc4.xlsx-Table_S2-Table_S3
Caption: Table S3. PPI network data

Genes (144): ADAMTS16, SCG2, CDKN2A, CLDN6, COLGALT2, KRT6A, C7, MMP13, C5orf46, MCEMP1, COMP, TNS1, KRT16, HSPB7, EEF1A2, H3C13, KRT5, LYVE1, CD109, FN1, HOXC10, KRT17, CLDN18, H3C4, PLN, TMEM145, HOXC9, OGN, HSPB8, NGFR, PRELP, ACTC1, GNAO1, MDGA1, KCNMB1, NTSR1, DPYSL4, CSDC2, TSPAN32, CLDN8, SERPINE1, VAX2, PTPRN, THBS2, JPH2, WNT7B, CNN1, RETN, GAST, CADM3, ATP1A2, NAT2, KRT6B, COL22A1, CDK5R2, COL24A1, SULT1E1, CRABP1, HOXC8, SYNM, IDO1, SPEG, MIA, KRT13, NNAT, H2BC18, PI15, LMOD1, SGCA, UGT2B17, CARTPT, CASQ2, MYH11, LHB, CEACAM7, CHRNA3, FABP4, MEOX2, CLCA4, CILP, STEAP4, CDH2, BCHE, KRT7, PTGIS, DLX5, S100A8, INSL5, FOXC1, H4C8, ANK2, ANGPTL1, GNG8, PLA2G5, MIOX, SFRP5, H2BC14, GAS1, HAS1, MASP1, SNCA, KRT14, MS4A12, COL11A1, SYP, AMPH, TMIGD1, TNNI2, JCHAIN, FCGR2A, RAMP1, GFPT2, SFRP1, EGF, VGF, HAND2, APLP1, HOXC4, PLXNB3, H4C1, PRKCG, MYOM1, ECRG4, SFRP2, CALB2, HCAR2, FGF7, DES, SYNPO2, CALB1, CEACAM8, ADAM12, HABP2, HAND1, LRFN1, SLC4A3, CAMK2N2, ARSI, HTR2B, PKP1, FLNA, MARCO, TSHZ2, H4C3
Column: mmc4.xlsx-Table_S2-Unnamed_1
Caption: Table S3. PPI network data

Genes (41): AIF1, CCL16, ABAT, CXCL10, CD40, GPR146, ADRM1, CREB5, AIM2, B3GAT1, CD22, CCL3L1, ADAMTS3, ACADM, BTN2A2, CCL5, IDO1, ABHD3, ACAP1, PRF1, ACTN4, CD2, ATM, GIPR, BTLA, VSIR, IL17A, HLA-E, CBX6, ABCD1, ASB2, ASGR2, AICDA, CYP27A1, DDX4, B2M, ACP5, CCR2, AKT3, ADAM28, CD70
Column: mmc3.xlsx-Table_S1-Unnamed_2
Caption: https://string-db.org/ to generate the PPI network data with an interaction score >0.40 (median confidence) (**Table S2**)  Table S2. The gene sets of immune-related characteristics in TME

Genes (39): CD180, CFP, CD226, DAB2, PLAT, CYBB, IFIT1, AHSA1, CPA3, AHNAK, CD101, C1QC, CCNA2, LAG3, SMCO4, CCL1, TBX21, CDA, AXL, DDX55, SELP, CDK5R1, ADAM12, HLA-A, GZMA, APOL3, CASP3, CD14, CD58, CD274, AQP9, TPO, BIRC3, CD19, CSRP2, IL17RA, AHCYL1, CD72, VSIR
Column: mmc3.xlsx-Table_S1-Unnamed_3
Caption: https://string-db.org/ to generate the PPI network data with an interaction score >0.40 (median confidence) (**Table S2**)  Table S2. The gene sets of immune-related characteristics in TME

Genes (39): CD27, CASQ1, BTN3A2, CDKN3, PDCD1, DYRK2, AHR, ADCY9, CCND1, BST2, TAP1, CTLA4, ARHGAP10, CMA1, CCL14, CLEC5A, CD8B, C5orf15, C1GALT1C1, TGFBR2, DDX17, BRIP1, CD109, CD2, CD70, IFIT2, ASGR1, DAPK1, IRAG2, C2CD4A, CHST15, ALDH1A2, HLA-C, CD79B, CD160, CAPG, ADAM8, LGALS9, NIBAN3
Column: mmc3.xlsx-Table_S1-Unnamed_4
Caption: https://string-db.org/ to generate the PPI network data with an interaction score >0.40 (median confidence) (**Table S2**)  Table S2. The gene sets of immune-related characteristics in TME

Genes (37): IFIT3, FOXP3, CD300E, CCL23, CCL3L3, CCT6B, CD244, S100A12, CD28, CTSG, FCRL1, CNPY3, AQP3, HIGD1A, TNFRSF9, DLC1, CDH2, ALDH3A2, FOSB, CDHR1, BCL6, CXCL2, ICOSLG, C2CD4B, CD86, LGMN, CCL20, CXCL10, F13A1, C1orf54, CD1D, RPL37A, PDCD1LG2, ATP10D, AHCYL2, CLCN5, BLK
Column: mmc3.xlsx-Table_S1-Unnamed_5
Caption: https://string-db.org/ to generate the PPI network data with an interaction score >0.40 (median confidence) (**Table S2**)  Table S2. The gene sets of immune-related characteristics in TME

Genes (38): CARD8, HLA-DQB1, ENPP1, CCL26, ALDH9A1, CNPY4, IDH3A, DNAJC12, C3AR1, FCRL3, NOTCH3, CD19, PLAUR, NECTIN3, ITGA4, FCER1G, APOBEC3A, PGGHG, RRP12, CD274, CXCL13, CD40LG, ARHGAP15, CCL14, UPK3A, CD37, ALCAM, CD200, CXCR4, DCAF12, CA2, CRTAM, ICOS, IRF7, SLAMF1, CD207, CCL4, DARS1
Column: mmc3.xlsx-Table_S1-Unnamed_6
Caption: https://string-db.org/ to generate the PPI network data with an interaction score >0.40 (median confidence) (**Table S2**)  Table S2. The gene sets of immune-related characteristics in TME

Genes (37): DUSP6, CREB1, GPR183, FCGR3B, DOCK9, CCR5, CCL5, CD3D, B3GALNT1, AKR7A3, MS4A1, HLA-DQB2, TGFBR3, ISG20, CCL18, IL3RA, CPM, FCER1A, DYNLL1, CD300LB, BMI1, ACTG1, CD302, L1CAM, ICOS, CSF2RA, FCRL5, AIM2, CD80, TNFSF14, FCGR2A, CASP5, DRC2, CXCL9, CD83, ALOX15, CTLA4
Column: mmc3.xlsx-Table_S1-Unnamed_7
Caption: https://string-db.org/ to generate the PPI network data with an interaction score >0.40 (median confidence) (**Table S2**)  Table S2. The gene sets of immune-related characteristics in TME

Genes (37): GPRC5C, LIPA, CD3E, CEACAM3, CRTC2, AMT, BBS12, HLA-DQA2, FCGR2B, TNFRSF17, MMP7, GNLY, HAVCR2, MX1, GNAI1, FGF7, GPR137B, NR4A3, FCRL4, PDCD1LG2, CCNB1, CNR1, EXOSC9, CTSZ, MAGED1, ATP5F1B, MMP25, FCRLA, CD209, BZW2, FCN1, IL11RA, ANXA5, CD84, TNFSF15, CD160, SLAMF1
Column: mmc3.xlsx-Table_S1-Unnamed_8
Caption: https://string-db.org/ to generate the PPI network data with an interaction score >0.40 (median confidence) (**Table S2**)  Table S2. The gene sets of immune-related characteristics in TME

Genes (35): CXCL1, LAG3, EZH2, HDAC9, ATP6V1B2, TNFSF18, BST1, FTL, FGF2, ST3GAL6, TIGIT, CCL11, LRP1, NUCB2, FKBP4, CD3G, CD63, CD33, MYC, CNR2, MX2, ICAM1, FCGR3A, IL17C, HAL, LAMP3, ARL1, HLA-DQA1, CRTC3, GRIN1, GZMB, ATP5MG, CD55, TNFRSF18, CCR7
Column: mmc3.xlsx-Table_S1-Unnamed_9
Caption: https://string-db.org/ to generate the PPI network data with an interaction score >0.40 (median confidence) (**Table S2**)  Table S2. The gene sets of immune-related characteristics in TME

Genes (37): TNFRSF25, LAIR1, RSAD2, HLA-A, HLA-E, CFLAR, CD151, COL4A1, GPR18, ATIC, OFD1, GLUD1, TNFSF4, ATP6V1A, GNG7, CYTH1, HSPA6, IFNG, IL4I1, GDE1, DEPDC5, LRRC42, INKA2, HDGFL2, CFL1, CD69, CD70, MX2, CSF2, NRP2, HLA-DQA1, RUNX2, EIF1, FERMT3, CD36, DUSP2, IL17F
Column: mmc3.xlsx-Table_S1-Unnamed_10
Caption: https://string-db.org/ to generate the PPI network data with an interaction score >0.40 (median confidence) (**Table S2**)  Table S2. The gene sets of immune-related characteristics in TME

Genes (37): KLRC1, MICAL3, ITGA9, ATP5F1A, PDE6C, HVCN1, EIF4A1, CYLD, HLA-DMA, MARCO, DAXX, CMKLR1, TNFSF10, IL34, OSBPL1A, TNFRSF4, IL17RC, CXCL9, TIGIT, GM2A, IL12A, TNFSF9, IL33, ESCO2, PORCN, CDK5, TNFSF8, OGT, CEBPA, CD47, CD8A, DAZAP2, FFAR2, KRT86, SORL1, GPSM3, BCL2L1
Column: mmc3.xlsx-Table_S1-Unnamed_11
Caption: https://string-db.org/ to generate the PPI network data with an interaction score >0.40 (median confidence) (**Table S2**)  Table S2. The gene sets of immune-related characteristics in TME

Genes (35): CTBS, FUT4, ELMO2, ICOSLG, CAPZA1, SPIB, ANXA1, PDE4B, C1QB, CETN3, TNFSF9, RNASE3, ADA2, IL17RE, ETS1, FPR1, MAK, IL18BP, TNFRSF8, DAPP1, PSMC4, GUSB, RUBCN, NCOA4, DGKH, PKD2L2, HLA-DOB, CXCL12, CD48, IL12B, SOX5, PDIA4, IL10RB, MMP12, MLST8
Column: mmc3.xlsx-Table_S1-Unnamed_12
Caption: https://string-db.org/ to generate the PPI network data with an interaction score >0.40 (median confidence) (**Table S2**)  Table S2. The gene sets of immune-related characteristics in TME

Genes (33): CXCL10, NCF1, FPR2, SNURF, CSE1L, KIR3DL1, CLEC10A, SERTAD2, HLA-DOB, GPR65, IL4R, TLR2, IRF1, KLRF1, TNFRSF9, CD52, IL1RN, HLA-DRB1, FYN, ICAM2, EXO1, MNDA, DLL4, ELMOD3, STAT5A, CXCR1, IL23A, LILRA5, UPP1, PHLDA1, S100A4, FCRL6, NEFL
Column: mmc3.xlsx-Table_S1-Unnamed_13
Caption: https://string-db.org/ to generate the PPI network data with an interaction score >0.40 (median confidence) (**Table S2**)  Table S2. The gene sets of immune-related characteristics in TME

Genes (32): FRAT2, NOL11, SPCS3, EXOC6, HFE, PRF1, ENTPD5, CD86, ILDR1, SIRPA, GEMIN6, IL5RA, DPYD, PDGFRL, PLA2G4A, IL21R, CD53, BMPER, IL32, ITGAL, LGALS1, RDX, SIGLEC8, CLEC4A, GLIPR1, STAT5B, PLA2G2D, FLT3LG, STEAP4, HIVEP2, MRC1, TNFSF14
Column: mmc3.xlsx-Table_S1-Unnamed_14
Caption: https://string-db.org/ to generate the PPI network data with an interaction score >0.40 (median confidence) (**Table S2**)  Table S2. The gene sets of immune-related characteristics in TME

Genes (33): ERBB3, LAMP2, STAT1, P2RY14, MS4A6A, IARS1, RRAGD, BMP8A, TLR9, GPR27, PNOC, CD59, MAPK7, LONRF3, ITGA2, PDCD1, P2RY10, GNLY, MGAM, CSF1R, RAB27B, HLA-B, METTL21A, KIR2DS1, SLC6A4, MARCKSL1, GZMM, ITGAM, PTGS1, CCNA1, GSS, NTRK1, TMED2
Column: mmc3.xlsx-Table_S1-Unnamed_15
Caption: https://string-db.org/ to generate the PPI network data with an interaction score >0.40 (median confidence) (**Table S2**)  Table S2. The gene sets of immune-related characteristics in TME

Genes (32): ITK, TACSTD2, LAIR1, CD6, REPS1, GPT2, DACH1, TOGARAM2, BTNL8, IFITM2, ENG, LILRB5, KIR2DS2, CEACAM8, KLHL7, PELO, PTGS2, CTSS, FCRL2, C5AR2, MX1, MBP, RARA, SP100, PARVG, CXCL11, TBX21, HAPLN3, F11R, RBMS3, HLA-DRB5, SH2D6
Column: mmc3.xlsx-Table_S1-Unnamed_16
Caption: https://string-db.org/ to generate the PPI network data with an interaction score >0.40 (median confidence) (**Table S2**)  Table S2. The gene sets of immune-related characteristics in TME

Genes (30): BACH2, KIR2DS5, RNF125, IL21R, INPP5F, PLEK, PSAP, HLA-DMB, HLA-DOA, TNFRSF8, CD68, ITGB1, RNF128, NOS2, EGR3, GZMA, TXNIP, CLIC2, DAPK2, MMP15, TNIP2, RNASE2, KIF11, SCG2, KRT80, KLRG1, FCAR, CXCR2, HMOX1, SYNM
Column: mmc3.xlsx-Table_S1-Unnamed_17
Caption: https://string-db.org/ to generate the PPI network data with an interaction score >0.40 (median confidence) (**Table S2**)  Table S2. The gene sets of immune-related characteristics in TME

Genes (30): MS4A2, CR2, CYRIA, TMPRSS3, HLA-DPB1, KNTC1, DPP4, SRA1, ITGB2, CAVIN2, HLA-DPA1, LAMC1, PRSS23, IGF1, IL17B, ABCA1, STAP1, HSPA4, SIGLEC1, COX7A2L, PNPLA6, CD7, CD276, TNFRSF10C, ADGRE3, PTGER2, GZMH, PILRA, TNFSF15, RAB38
Column: mmc3.xlsx-Table_S1-Unnamed_18
Caption: https://string-db.org/ to generate the PPI network data with an interaction score >0.40 (median confidence) (**Table S2**)  Table S2. The gene sets of immune-related characteristics in TME

Genes (27): ITGA2B, ABCB1, LCORL, TAGAP, TNFRSF11A, KLF5, HSPB6, LRRC32, SIGLEC14, FASLG, TCL1A, GATA3, GZMK, TNFRSF14, CD96, PTGES2, NUF2, PTGIR, TNFRSF9, TIRAP, PLAU, HLA-DRA, CREB3L4, TNFRSF6B, TMBIM6, BASP1, HLA-DPB1
Column: mmc3.xlsx-Table_S1-Unnamed_19
Caption: https://string-db.org/ to generate the PPI network data with an interaction score >0.40 (median confidence) (**Table S2**)  Table S2. The gene sets of immune-related characteristics in TME

Genes (26): AKNA, IDO2, CFHR3, SIGLEC6, FCGR1A, TREM1, PQBP1, S100A8, GABARAP, IFI16, ILF2, CSF3R, ISM2, ADAMTS12, IGSF6, CSF1, MC5R, PRC1, ZCCHC2, LSP1, IL33, IL2RB, TOX4, BIRC5, ST8SIA4, LMNB1
Column: mmc3.xlsx-Table_S1-Unnamed_20
Caption: https://string-db.org/ to generate the PPI network data with an interaction score >0.40 (median confidence) (**Table S2**)  Table S2. The gene sets of immune-related characteristics in TME

Genes (24): GPX1, CDC25C, NDUFB9, CHRM3, CD276, PTGES, SLC18A2, TEX264, UBA52, LCK, ARHGAP25, ITIH2, ANK1, MICA, STAB1, FN1, HK3, CX3CR1, S100A9, PSAT1, CSNK2A2, TAL1, TREML1, LIME1
Column: mmc3.xlsx-Table_S1-Unnamed_21
Caption: https://string-db.org/ to generate the PPI network data with an interaction score >0.40 (median confidence) (**Table S2**)  Table S2. The gene sets of immune-related characteristics in TME

Genes (24): AMPD2, KRT23, CSTA, HLA-F, CCR8, CLEC7A, LTK, ULBP1, MPZL1, FSTL1, VNN1, CD40, TFEC, NCAM1, KDM4C, PKM, MPL, CCL21, TNFRSF12A, RHOA, ANKRD22, IKZF1, CDC7, RGS1
Column: mmc3.xlsx-Table_S1-Unnamed_22
Caption: https://string-db.org/ to generate the PPI network data with an interaction score >0.40 (median confidence) (**Table S2**)  Table S2. The gene sets of immune-related characteristics in TME

Genes (22): TNFSF12, FES, B3GALT2, RTKN2, FUCA1, NKG7, CSTB, SFXN3, SCARB1, HLA-G, SLC25A37, KIR2DS4, NFKBIA, COL23A1, CD27, NCR2, PROK2, TIPIN, FABP1, TNFRSF4, CLTB, CENPF
Column: mmc3.xlsx-Table_S1-Unnamed_23
Caption: https://string-db.org/ to generate the PPI network data with an interaction score >0.40 (median confidence) (**Table S2**)  Table S2. The gene sets of immune-related characteristics in TME

Genes (21): CTPS1, SETD7, CD14, SAMSN1, FABP5, NPL, TNFSF14, C1orf162, CAMTA1, PIK3IP1, TPK1, HLA-DMB, CD38, RALB, CXCR6, CSF3, COL4A4, KIRREL3, GBP3, SIRPG, NRP1
Column: mmc3.xlsx-Table_S1-Unnamed_24
Caption: https://string-db.org/ to generate the PPI network data with an interaction score >0.40 (median confidence) (**Table S2**)  Table S2. The gene sets of immune-related characteristics in TME

Genes (21): FADD, RETNLB, UQCRB, SIK1, TREML4, FZD2, PDCD1LG2, SELL, PTRH2, CCR9, HLA-DPA1, SDCBP, DHFR, BLNK, HHLA2, CLEC17A, CTSD, GLS2, COL5A3, TNFSF4, SMAD4
Column: mmc3.xlsx-Table_S1-Unnamed_25
Caption: https://string-db.org/ to generate the PPI network data with an interaction score >0.40 (median confidence) (**Table S2**)  Table S2. The gene sets of immune-related characteristics in TME

Genes (20): MFAP3L, TRIB2, PDCD6, CLEC9A, CD244, DAB1, CD40, GRB2, IFIT3, TRAT1, VNN2, EVI5, FST, NFATC2IP, STX4, BMP3, TIMM13, USP9Y, RNF141, GASK1B
Column: mmc3.xlsx-Table_S1-Unnamed_26
Caption: https://string-db.org/ to generate the PPI network data with an interaction score >0.40 (median confidence) (**Table S2**)  Table S2. The gene sets of immune-related characteristics in TME

Genes (17): GSTA4, CD274, MICB, GATA2, CX3CL1, XPO6, WIPF1, PRDX1, SEC14L1, HNMT, TRADD, LST1, RETNLB, PTGDR2, DLEU7, MINPP1, ZAP70
Column: mmc3.xlsx-Table_S1-Unnamed_27
Caption: https://string-db.org/ to generate the PPI network data with an interaction score >0.40 (median confidence) (**Table S2**)  Table S2. The gene sets of immune-related characteristics in TME

Genes (16): GMPR, MSRB1, HAVCR2, DOC2B, RPS24, BMP5, BCL2, IFIT2, RAE1, CLEC4C, VIM, SLC15A3, ZCRB1, IFT80, KIR2DL1, HELLS
Column: mmc3.xlsx-Table_S1-Unnamed_28
Caption: https://string-db.org/ to generate the PPI network data with an interaction score >0.40 (median confidence) (**Table S2**)  Table S2. The gene sets of immune-related characteristics in TME

Genes (14): CD27, RAET1E, KIR2DL3, CD4, EMP1, ISG15, XRCC6, HDC, EMP3, RPS7, CDC5L, IL26, TNFAIP2, CXCR2
Column: mmc3.xlsx-Table_S1-Unnamed_29
Caption: https://string-db.org/ to generate the PPI network data with an interaction score >0.40 (median confidence) (**Table S2**)  Table S2. The gene sets of immune-related characteristics in TME

Genes (13): OAS2, SIGLEC7, HEY1, CD300LF, TNFRSF10D, LAIR2, F12, KIR3DL1, UBD, NME8, FGF18, RPS9, BTLA
Column: mmc3.xlsx-Table_S1-Unnamed_30
Caption: https://string-db.org/ to generate the PPI network data with an interaction score >0.40 (median confidence) (**Table S2**)  Table S2. The gene sets of immune-related characteristics in TME

Genes (12): FUT5, LGALS9, FRMD4A, ACTR3, KIR3DL2, ABTB1, FURIN, BMP2, REL, SIGLEC9, HOXA1, DBNL
Column: mmc3.xlsx-Table_S1-Unnamed_31
Caption: https://string-db.org/ to generate the PPI network data with an interaction score >0.40 (median confidence) (**Table S2**)  Table S2. The gene sets of immune-related characteristics in TME

Genes (12): TMIGD2, NCR1, OAS3, FZR1, TYRO3, CXCL14, GAB3, CCL13, CRYBB1, HS2ST1, KLHL21, RAB1A
Column: mmc3.xlsx-Table_S1-Unnamed_32
Caption: https://string-db.org/ to generate the PPI network data with an interaction score >0.40 (median confidence) (**Table S2**)  Table S2. The gene sets of immune-related characteristics in TME

Genes (10): FOSL1, SLA, CD28, CD44, GATM, PHRF1, CHST12, CCL28, HRH1, HS3ST1
Column: mmc3.xlsx-Table_S1-Unnamed_33
Caption: https://string-db.org/ to generate the PPI network data with an interaction score >0.40 (median confidence) (**Table S2**)  Table S2. The gene sets of immune-related characteristics in TME

Genes (10): WNT5B, CXCL3, IGFBP5, CLIC3, PPARG, CD48, GFPT2, BCL11B, TSLP, HLA-DQA2
Column: mmc3.xlsx-Table_S1-Unnamed_34
Caption: https://string-db.org/ to generate the PPI network data with an interaction score >0.40 (median confidence) (**Table S2**)  Table S2. The gene sets of immune-related characteristics in TME

Genes (9): IVNS1ABP, SLC7A7, KANK2, SIGLEC5, CDH3, TNFRSF25, GPR25, BST2, BMP6
Column: mmc3.xlsx-Table_S1-Unnamed_35
Caption: https://string-db.org/ to generate the PPI network data with an interaction score >0.40 (median confidence) (**Table S2**)  Table S2. The gene sets of immune-related characteristics in TME

Genes (9): MYL6B, SLAMF9, SPP1, CD40LG, KIR2DL2, GREM2, OAS1, CCL21, LDB3
Column: mmc3.xlsx-Table_S1-Unnamed_36
Caption: https://string-db.org/ to generate the PPI network data with an interaction score >0.40 (median confidence) (**Table S2**)  Table S2. The gene sets of immune-related characteristics in TME

Genes (7): NAA16, TREM2, CXCL9, LGMN, HAVCR1, ADORA2A, NOX1
Column: mmc3.xlsx-Table_S1-Unnamed_37
Caption: https://string-db.org/ to generate the PPI network data with an interaction score >0.40 (median confidence) (**Table S2**)  Table S2. The gene sets of immune-related characteristics in TME

Genes (5): HSD11B1, VTCN1, PLA2G2A, CCL23, UBASH3A
Column: mmc3.xlsx-Table_S1-Unnamed_38
Caption: https://string-db.org/ to generate the PPI network data with an interaction score >0.40 (median confidence) (**Table S2**)  Table S2. The gene sets of immune-related characteristics in TME

Genes (5): IFIT1, YBX2, HUNK, IL6, CD160
Column: mmc3.xlsx-Table_S1-Unnamed_39
Caption: https://string-db.org/ to generate the PPI network data with an interaction score >0.40 (median confidence) (**Table S2**)  Table S2. The gene sets of immune-related characteristics in TME

Genes (6): IFITM3, TNFRSF18, CCDC88A, CYP27B1, IGF2, CD44
Column: mmc3.xlsx-Table_S1-Unnamed_40
Caption: https://string-db.org/ to generate the PPI network data with an interaction score >0.40 (median confidence) (**Table S2**)  Table S2. The gene sets of immune-related characteristics in TME

Genes (6): IL1RN, EIF3M, RCSD1, CLEC1A, TNFSF18, IL17RD
Column: mmc3.xlsx-Table_S1-Unnamed_41
Caption: https://string-db.org/ to generate the PPI network data with an interaction score >0.40 (median confidence) (**Table S2**)  Table S2. The gene sets of immune-related characteristics in TME

Paper: PMC7941088
